Paper: PMC7752365
Gene lists read by software from the paper's tables and supplementary files (Rummagene). Names were converted to human gene symbols, whatever the organism studied; row order is not kept.

Column: CCR3-8-2476-s001.docx-0-Gene_name
Caption: regions given the parental consanguinity, allowing the identification of nine putative pathogenic variants (Table **S1**)  Supplementary Material  Click here for additional data file
Genes (7): ANAPC15 ACER3 PHF8 MYO7A LRP1B NMI NEB
